Paper: PMC10920378 (part 1 of 2)
Source: Rummagene, which extracts columns of genes from supplementary tables. Genes are given as human symbols even where the study used another organism, and not in the table's order.

Column: mmc5.xlsx-Table_S1-1_Tumor_cells_DEG-Gene_name
Genes (585): ADIRF, ADRB2, ADRM1, AFDN, AGER, AGR2, AHI1, AHNAK, AK1, AKAP13, AKAP9, AKR1B1, AKR1C2, AKR1C3, ALCAM, ALDH1A1, ALDH3A2, ALDOA, ANKRD28, ANKRD29, ANOS1, ANXA1, ANXA3, AP1S1, APLP2, APOD, APOE, APP, AQP1, AQP3, AQP4, AQP5, ARAP2, AREG, ARHGAP5, ARHGEF26, ARID1B, ARPC1B, ASCC2, ASNS, ASPH, ATOH8, ATP1A1, ATP5F1C, ATP5MF, ATP6V0B, ATP6V1D, ATXN2, B2M, BCAM, BCAP31, BEX3, BIRC3, BST2, BUD23, BUD31, C11orf96, C12orf75, C19orf33, CADM1, CALD1, CALM1, CALU, CAPN13, CAPZA2, CARD16, CAT, CAV1, CAV2, CAVIN1, CAVIN2, CAVIN3, CCDC12, CCL2, CCN2, CCND1, CCNI, CCNL1, CCT2, CCT3, CCT6A, CD24, CD47, CD55, CD59, CD74, CD9, CDA, CDK4, CDKN2A, CEBPB, CEBPD, CELF2, CFL1, CFLAR, CHCHD10, CHCHD2, CHI3L1, CHLSN, CIB1, CITED2, CLDN18, CLIC3, CLIC5, CLU, CNOT2, CNP, COL4A2, COL4A3, COL8A1, COPS6, COPS9, COXFA4L3, CPD, CPM, CRABP2, CRLF1, CSTB, CTDSP2, CTSD, CTSE, CTSZ, CXCL1, CXCL17, CXCL2, CXCL8, CXCR4, CYB5A, CYBA, CYBRD1, CYC1, CYP1B1, CYP4B1, DAPK2, DCXR, DDX5, DDX51, DEFB1, DENND3, DHODH, DLC1, DNAJB1, DNTTIP1, DRAM1, DST, DSTN, DUOX1, DUOXA1, DUSP1, DUSP4, DUSP5, DYNLL1, EDN1, EFEMP1, EFNA1, EGFL7, EGLN3, EGR1, EIF4A1, EMP2, ENSA, EPAS1, ERO1A, ETV1, EZR, F3, FABP5, FADS3, FAM174B, FAM177A1, FGB, FILIP1, FIS1, FKBP3, FLRT3, FMO2, FOLR1, FOSB, FSTL3, FTL, FXYD3, G0S2, GABARAPL1, GADD45B, GAPDH, GAS6, GCHFR, GDI2, GGCT, GGTLC1, GJA1, GKN2, GLRX, GNAS, GNB2, GOLGA8B, GOLT1A, GPM6A, GPRC5A, GPX1, H1-2, H2AJ, HBB, HBEGF, HES1, HES4, HEXIM1, HHIP, HIKESHI, HILPDA, HLA-DRB5, HMGA2, HMGB3, HMGN3, HNRNPA1, HNRNPL, HOPX, HOXB2, HP, HPGD, HSD17B11, HSD17B6, HSP90AA1, HSP90B1, HSPA1B, HSPB1, HSPD1, HSPG2, HSPH1, ICAM1, ID1, ID2, ID3, ID4, IER2, IER3, IFI16, IFI27, IFI44, IFI44L, IFI6, IGFBP3, IGFBP5, IGFBP7, IL17RE, IL32, IL33, IL6R, IRX2, ISG15, ITGA1, ITM2B, ITM2C, JTB, JUNB, JUND, KDELR2, KLF10, KLF6, KLK11, KRT15, KRT7, KTN1, LAMA3, LAMP2, LAMTOR4, LCN2, LDLR, LGALS1, LMAN2, LMO3, LMO7, LPCAT1, LRIG3, LRP1, LRRFIP1, LRRK2, LTF, LUC7L3, LURAP1L, LYPLA1, LYZ, MAFF, MAGI1, MAL2, MALL, MAP2, MBP, MDH2, MDK, MDM2, MGST3, MIDN, MLEC, MPZL2, MRPL13, MRPL36, MSLN, MT-ND3, MT-ND5, MT1E, MT1X, MT2A, MTDH, MUC1, MUC5B, MYADM, MYL12A, MYL12B, MYL9, N4BP2L2, NAPSA, NAXE, NBEAL1, NCKAP5, NCOA7, NDNF, NDRG1, NDUFA5, NDUFB10, NDUFB2, NDUFB9, NDUFS6, NEBL, NECTIN2, NEDD4L, NEDD9, NET1, NFKBIA, NHERF2, NHP2, NIPSNAP2, NKX2-1, NME4, NNMT, NPDC1, NPNT, NQO1, NR4A1, NRGN, NTM, NUP107, NUPR1, OCIAD2, OTULINL, PATJ, PCSK1N, PDAP1, PDCD6, PDE4C, PDIA3, PDIA4, PDLIM2, PDLIM4, PDPN, PEBP1, PEBP4, PFN2, PGK1, PHACTR2, PHLDA1, PHLDA2, PIGR, PIM3, PKIB, PKM, PLA2G10, PLAC8, PLAT, PLAU, PLD3, PLEKHA1, PLLP, PLOD2, PNISR, POLR2J, PON2, PPIB, PPP1R14B, PPP1R15A, PRDX1, PRDX4, PRELID1, PSMA3, PSMA7, PSMB6, PSMD1, PSMD4, PSMD7, PTMS, PTP4A1, PTPN13, PTPRE, PYCR1, QDPR, RAB11FIP1, RAB2A, RAB3IP, RACK1, RAP1B, RARRES2, RBM17, RGCC, RHOB, RHOBTB2, RHOBTB3, RIC3, RNASE1, RNASE11, RPL12, RPL21, RPL23, RPL23A, RPL24, RPL27A, RPL28, RPL31, RPL34, RPL36, RPL36A, RPL38, RPL41, RPLP2, RPS10, RPS12, RPS16, RPS18, RPS19, RPS24, RPS27, RPS28, RPS4Y1, RPS6, RPS9, RRAD, RSRP1, RTKN2, RTRAF, S100A2, S100A4, S100A9, SCAI, SCAND1, SCD5, SCEL, SCGB1A1, SCGB3A2, SCNN1B, SCNN1G, SDC4, SDF2L1, SEC61G, SELENBP1, SELENOH, SEMA3B, SEMA5A, SERINC2, SERPINA1, SERPINA11, SERPINB1, SERPING1, SFTPA1, SFTPA2, SFTPB, SFTPC, SFTPD, SGMS2, SLC22A31, SLC27A3, SLC2A3, SLC34A2, SLC39A8, SLCO3A1, SLPI, SMAD1, SMC4, SNX6, SOCS3, SOD1, SON, SOX4, SPAG4, SPARC, SPINK1, SPINK5, SPOCK2, SPRYD7, SPTBN1, SPTSSA, SRD5A3, SRGN, SRSF3, SRSF7, SSBP1, SSR4, ST3GAL1, ST3GAL4, STAT3, STEAP4, STOM, SULF1, SULT2B1, SUSD2, SYPL1, TACC1, TACC2, TACSTD2, TBC1D2, TCEA1, TCEAL9, TCIM, TCN1, TEX9, TFF3, TFPI, TFPI2, TGM2, TIMP1, TIMP3, TIPARP, TM4SF4, TMBIM4, TMED10, TMED2, TMED9, TMEM165, TMEM176A, TMEM176B, TMEM208, TMEM45A, TMEM59, TMPRSS4, TMSB10, TMT1A, TNC, TNFRSF12A, TNFSF10, TNNC1, TNNT1, TNS1, TPI1, TPM4, TPT1, TRPM2, TRPM8, TRPS1, TSC22D1, TSC22D3, TSC22D4, TSPAN12, TSPAN8, TTLL7, TUBA1A, TUBB, TUBB2A, TUSC3, TYROBP, UBB, UBC, UBE2C, UBE2K, UBE2L3, UBL3, UNC13D, UPK3B, UTRN, VAMP2, VCL, VEGFA, VIM, VSIG2, VSTM2L, WFDC2, WFS1, WSB1, WWC2, YBX1, YBX3, ZBTB16, ZBTB20, ZFP36, ZG16B, ZKSCAN1, ZNF706, ZNHIT1

Column: mmc5.xlsx-Table_S1-1_Tumor_cells_DEG-gene
Genes (603): ADIRF, ADRB2, ADRM1, AFDN, AGER, AGR2, AGR3, AHI1, AHNAK, AK1, AKAP13, AKAP9, AKR1B1, AKR1C2, AKR1C3, ALCAM, ALDH1A1, ALDH3A2, ALDOA, ANKRD28, ANKRD29, ANOS1, ANXA1, ANXA2, ANXA3, AP1S1, APLP2, APOD, APOE, APP, AQP1, AQP3, AQP4, AQP5, ARAP2, AREG, ARHGAP5, ARHGEF26, ARID1B, ARPC1B, ASCC2, ASNS, ASPH, ATF3, ATOH8, ATP1A1, ATP5F1C, ATP5MF, ATP6V0B, ATP6V1D, ATXN2, B2M, BCAM, BCAP31, BEX3, BIRC3, BST2, BTG2, BUD23, BUD31, C11orf96, C12orf75, C19orf33, C4BPA, CADM1, CALD1, CALM1, CALU, CAPN13, CAPZA2, CARD16, CAT, CAV1, CAV2, CAVIN1, CAVIN2, CAVIN3, CCDC12, CCL2, CCN1, CCN2, CCND1, CCNI, CCNL1, CCT2, CCT3, CCT6A, CD24, CD47, CD55, CD59, CD74, CD9, CDA, CDK4, CDKN2A, CEACAM6, CEBPB, CEBPD, CELF2, CFL1, CFLAR, CHCHD10, CHCHD2, CHI3L1, CHLSN, CIB1, CITED2, CLDN18, CLIC3, CLIC5, CLU, CNOT2, CNP, COL4A2, COL4A3, COL8A1, COPS6, COPS9, COXFA4L3, CPD, CPM, CRABP2, CRLF1, CSTB, CTDSP2, CTSD, CTSE, CTSH, CTSZ, CXCL1, CXCL17, CXCL2, CXCL8, CXCR4, CYB5A, CYBA, CYBRD1, CYC1, CYP1B1, CYP4B1, DAPK2, DCXR, DDX5, DEFB1, DENND3, DHODH, DLC1, DNAJB1, DNTTIP1, DRAM1, DST, DSTN, DUOX1, DUOXA1, DUSP1, DUSP4, DUSP5, DYNLL1, EDN1, EFEMP1, EFNA1, EGFL7, EGLN3, EGR1, EIF4A1, EMP2, ENSA, EPAS1, EREG, ERO1A, ETV1, EZR, F3, FABP5, FADS3, FAM174B, FAM177A1, FGB, FILIP1, FIS1, FKBP3, FLRT3, FMO2, FOLR1, FOS, FOSB, FSTL3, FTL, FXYD3, G0S2, GABARAPL1, GADD45A, GADD45B, GAPDH, GAS6, GCHFR, GDI2, GGCT, GGTLC1, GJA1, GKN2, GLRX, GNAS, GNB2, GOLGA8B, GOLT1A, GPM6A, GPRC5A, GPX1, H1-2, H2AJ, HBB, HBEGF, HES1, HES4, HEXIM1, HHIP, HIKESHI, HILPDA, HLA-DRB5, HMGA1, HMGA2, HMGB3, HMGN3, HNRNPA1, HNRNPL, HOPX, HOXB2, HP, HPGD, HSD17B11, HSD17B6, HSP90AA1, HSP90B1, HSPA1A, HSPA1B, HSPB1, HSPD1, HSPG2, HSPH1, ICAM1, ID1, ID2, ID3, ID4, IER2, IER3, IFI16, IFI27, IFI44, IFI44L, IFI6, IFITM3, IFT57, IGFBP3, IGFBP5, IGFBP7, IL17RE, IL32, IL33, IL6R, IRX2, ISG15, ITGA1, ITGB6, ITM2B, ITM2C, JTB, JUN, JUNB, JUND, KDELR2, KLF10, KLF6, KLK11, KRT15, KRT7, KTN1, LAMA3, LAMP2, LAMTOR4, LCN2, LDLR, LGALS1, LIMCH1, LMAN2, LMO3, LMO7, LPCAT1, LRIG3, LRRFIP1, LRRK2, LTF, LUC7L3, LURAP1L, LYPLA1, LYZ, MAFF, MAGI1, MAL2, MALL, MAP2, MBP, MDH2, MDK, MDM2, MGST3, MIDN, MLEC, MPZL2, MRPL13, MRPL36, MSLN, MT-ND3, MT-ND5, MT1E, MT1X, MT2A, MTDH, MUC1, MUC5B, MYADM, MYL12A, MYL12B, MYL9, N4BP2L2, NAPSA, NAXE, NBEAL1, NCKAP5, NCOA7, NDNF, NDRG1, NDUFA5, NDUFB10, NDUFB2, NDUFB9, NDUFS6, NEBL, NECTIN2, NEDD4L, NEDD9, NET1, NFKBIA, NHERF2, NHP2, NIPSNAP2, NKX2-1, NME4, NNMT, NPDC1, NPNT, NQO1, NR4A1, NRGN, NTM, NUP107, NUPR1, OCIAD2, OTULINL, PATJ, PCSK1N, PDAP1, PDCD6, PDE4C, PDIA3, PDIA4, PDLIM2, PDLIM4, PDPN, PEBP1, PEBP4, PFN2, PGK1, PHACTR2, PHLDA1, PHLDA2, PIGR, PIM3, PKIB, PKM, PLA2G10, PLAC8, PLAT, PLAU, PLAUR, PLD3, PLEKHA1, PLLP, PLOD2, PNISR, POLR2J, PON2, PPIB, PPP1R14B, PPP1R15A, PRDX1, PRDX4, PRELID1, PSMA3, PSMA7, PSMB6, PSMD1, PSMD4, PSMD7, PTMS, PTP4A1, PTPN13, PTPRE, PYCR1, QDPR, RAB11FIP1, RAB2A, RAB3IP, RACK1, RAP1B, RARRES2, RBM17, RGCC, RHOB, RHOBTB2, RHOBTB3, RIC3, RNASE1, RPL12, RPL21, RPL23, RPL23A, RPL24, RPL27A, RPL28, RPL31, RPL34, RPL36, RPL36A, RPL38, RPL41, RPLP2, RPS10, RPS12, RPS16, RPS18, RPS19, RPS24, RPS27, RPS28, RPS4Y1, RPS6, RPS9, RRAD, RSRP1, RTKN2, RTRAF, S100A2, S100A4, S100A9, SAT1, SCAI, SCAND1, SCD5, SCEL, SCGB1A1, SCGB3A1, SCGB3A2, SCNN1B, SCNN1G, SDC4, SDF2L1, SEC61G, SELENBP1, SELENOH, SEMA3B, SEMA5A, SERINC2, SERPINA1, SERPINB1, SERPING1, SERTAD1, SFTPA1, SFTPA2, SFTPB, SFTPC, SFTPD, SGMS2, SLC22A31, SLC27A3, SLC2A3, SLC34A2, SLC39A8, SLCO3A1, SLPI, SMAD1, SMC4, SNX6, SOCS3, SOD1, SOD2, SON, SOX4, SPAG4, SPARC, SPINK1, SPINK5, SPOCK2, SPRYD7, SPTBN1, SPTSSA, SRD5A3, SRGN, SRSF3, SRSF7, SSBP1, SSR4, ST3GAL1, ST3GAL4, STAT3, STEAP4, STOM, SULF1, SULT2B1, SUSD2, SYPL1, TACC1, TACC2, TACSTD2, TBC1D2, TCEA1, TCEAL9, TCIM, TCN1, TEX9, TFF3, TFPI, TFPI2, TGM2, TIMP1, TIMP3, TIPARP, TM4SF1, TM4SF4, TMBIM4, TMED10, TMED2, TMED9, TMEM165, TMEM176A, TMEM176B, TMEM208, TMEM45A, TMEM59, TMPRSS4, TMSB10, TMT1A, TNC, TNFRSF12A, TNFSF10, TNNC1, TNNT1, TNS1, TPI1, TPM4, TPT1, TRPM8, TRPS1, TSC22D1, TSC22D3, TSC22D4, TSPAN8, TTLL7, TUBA1A, TUBB, TUBB2A, TUSC3, TYMP, TYROBP, UBB, UBC, UBE2C, UBE2L3, UBL3, UNC13D, UPK3B, UTRN, VAMP2, VCL, VEGFA, VIM, VSIG2, VSTM2L, WFDC2, WFS1, WSB1, WWC2, YBX1, YBX3, ZBTB16, ZBTB20, ZFP36, ZG16B, ZKSCAN1, ZNF706, ZNHIT1

Column: mmc5.xlsx-Table_S1-2_T_cells_DEG-Gene_name
Genes (489): ABHD17A, ACTB, ACTG1, ACTR3, ADGRE5, AHNAK, AKNA, ANAPC16, ANXA1, ANXA11, ANXA2, ANXA6, APMAP, APOC1, ARF6, ARHGAP30, ARHGAP45, ARID5A, ARID5B, ARL4A, ARL4C, ARLN, ARPC1B, ARPC2, ARPC4, ARPC5, ARPC5L, ATM, ATP1B3, ATP5F1E, ATP5MC2, ATP5MF, ATP5MJ, ATP5PD, ATP5PF, ATP6V0E1, BBLN, BCAS2, BIN1, BIN2, BIRC3, BRD2, BSG, BST2, BTG1, BTN3A2, C11orf58, C12orf57, C12orf75, C19orf53, C1QA, CACYBP, CALM1, CALM2, CAP1, CAPN2, CARD16, CAST, CBX3, CCL3, CCL4, CCL4L2, CCL5, CCND3, CCNH, CCR7, CD164, CD2, CD247, CD27, CD3D, CD3E, CD44, CD47, CD48, CD53, CD63, CD69, CD7, CD74, CD96, CD99, CDC42, CDC42SE1, CDKN1B, CFL1, CHST12, CHURC1, CIRBP, CKLF, CKS2, CLEC2D, CLIC3, CLK1, CMC1, CNOT6L, COPS9, CORO1A, CORO1B, COTL1, COX7A2, COX7C, COXFA4, CREM, CRIP1, CSRNP1, CST7, CSTB, CTSD, CTSW, CXCR4, CYBA, CYRIB, CYTIP, DBI, DDX18, DDX24, DDX6, DEDD2, DENND2D, DHRS7, DNAJA1, DNAJB1, DNAJB6, DRAP1, DSTN, DUSP1, DUSP2, DUSP4, DYNLL1, EFHD2, EIF2S2, EIF3E, EIF3H, EIF4A3, EIF5, EIF5B, ELF1, EML4, EMP3, EVI2A, EVL, EZR, FAM174C, FAM177A1, FCER1G, FCGR3A, FGFBP2, FLNA, FMNL1, FOS, FOSB, FTH1, FXYD5, FYB1, GAPDH, GIMAP1, GIMAP2, GIMAP4, GIMAP7, GNAI2, GNG2, GNG5, GNLY, GPBP1, GPR183, GPR65, GSPT1, GSTP1, GTF2B, GUK1, GZMA, GZMB, GZMH, GZMK, GZMM, H2AZ1, H3-3B, HCST, HERPUD1, HLA-B, HLA-C, HLA-E, HLA-F, HMGB2, HMGN3, HOPX, HSP90AA1, HSP90AB1, HSPA1A, HSPA1B, HSPA8, HSPB1, HSPD1, HSPE1, HSPH1, ICOS, ID2, IER2, IFI6, IFITM1, IFITM2, IFRD1, IL16, IL2RB, IL7R, IRF1, ISG15, ITGB2, ITM2A, JAK1, JPT1, JUN, JUNB, JUND, KLF2, KLF6, KLRB1, KLRD1, KLRF1, KRTCAP2, KTN1, LAMP1, LAT, LCK, LCP1, LDHA, LDHB, LEPROTL1, LGALS1, LIMD2, LITAF, LMNA, LRRFIP1, LSM6, LTB, LY6E, LYAR, MATK, MBP, MCL1, MICOS10, MRPL51, MRPS21, MSN, MT-ATP6, MT-CO1, MT-CO2, MT-CO3, MT-CYB, MT-ND2, MT-ND4, MT-ND5, MYADM, MYL12A, MYLIP, MYO1F, MYO1G, N4BP2L2, NACA, NAP1L1, NASP, NBEAL1, NCOR2, NDUFA1, NDUFB7, NDUFS5, NFKBIA, NGFR, NKG7, NOP10, NOSIP, NPC2, NR3C1, NR4A2, OCIAD2, OST4, OSTF1, P4HB, PBXIP1, PCSK7, PDCD4, PDE4B, PDIA3, PFN1, PGK1, PHLDA1, PIK3IP1, PIK3R1, PIM1, PIM3, PIP4K2A, PKM, PLAC8, PLIN2, PLK3, PLP2, PMAIP1, PNISR, POLR2L, PPP1CA, PPP1CB, PPP1R15A, PPP1R18, PPP1R2, PPP2R5C, PRDX1, PRF1, PRKCH, PRMT2, PSAP, PSMA5, PSMA7, PSMB9, PSME2, PTGES3, PTMA, PTP4A2, PTPN6, PTPN7, PYHIN1, RAC2, RACK1, RAP1B, RASSF5, RBIS, RBM3, RBM39, RBPJ, RBX1, REL, REX1BD, RGCC, RGS1, RGS10, RGS2, RHOC, RHOH, RIPOR2, RNF125, RNF166, RNF19A, RPL11, RPL17, RPL22, RPL22L1, RPL23, RPL23A, RPL24, RPL26, RPL27, RPL29, RPL31, RPL32, RPL35, RPL35A, RPL36, RPL36A, RPL37, RPL37A, RPL38, RPL39, RPL41, RPL5, RPLP1, RPLP2, RPS10, RPS12, RPS13, RPS15, RPS15A, RPS17, RPS19, RPS2, RPS20, RPS21, RPS23, RPS24, RPS25, RPS26, RPS27, RPS27L, RPS28, RPS29, RPS3A, RPS4X, RPS6, RPS7, RPS8, RSRP1, RTN4, RTRAF, RUNX3, S100A11, S100A4, S100A6, SAMSN1, SARAF, SAT1, SCGB1A1, SCP2, SDCBP, SEC61G, SEC62, SELENOH, SELENOK, SELL, SFPQ, SFTPC, SH2D2A, SH3BGRL3, SHFL, SIGIRR, SIT1, SLC2A3, SLFN5, SMAP2, SMDT1, SNRPD2, SNRPE, SNRPG, SOCS3, SOD1, SON, SPN, SPOCK2, SPON2, SPP1, SQSTM1, SRGN, SRP9, SRSF7, STAT1, STK17A, STMP1, SUN2, SYNE2, SYTL1, SYTL3, TANK, TAP1, TAPBP, TBC1D10C, TCF25, TCF7, TGFB1, TIGIT, TLE5, TMA7, TMEM123, TNFAIP3, TNFAIP8, TNFRSF1B, TPM3, TRAF3IP3, TRAPPC1, TRAT1, TRIR, TSPYL2, TUBA1A, TUBA4A, TUBB, TUBB4B, TXN, TXNIP, TYMP, TYROBP, UBB, UBC, UBE2B, UBE2L6, UBL5, UCP2, UGP2, UQCR10, UQCR11, UQCRH, UQCRQ, VAMP2, VIM, VPS37B, WASF2, XBP1, YPEL5, ZEB2, ZFAND5, ZFP36, ZFP36L2, ZNF331

Column: mmc5.xlsx-Table_S1-2_T_cells_DEG-gene
Genes (487): ABHD17A, ACTB, ACTG1, ACTR3, ADGRE5, AHNAK, AKNA, ANAPC16, ANXA1, ANXA2, ANXA6, APMAP, APOC1, ARF6, ARHGAP30, ARHGAP45, ARID5A, ARID5B, ARL4A, ARL4C, ARLN, ARPC1B, ARPC2, ARPC4, ARPC5, ARPC5L, ATM, ATP1B3, ATP5F1E, ATP5MC2, ATP5MF, ATP5MJ, ATP5PD, ATP5PF, ATP6V0E1, BBLN, BCAS2, BIN1, BIN2, BIRC3, BRD2, BSG, BST2, BTG1, BTN3A2, C11orf58, C12orf57, C12orf75, C19orf53, C1QA, CACYBP, CALM1, CALM2, CAP1, CAPN2, CARD16, CAST, CBX3, CCL3, CCL4, CCL4L2, CCL5, CCND3, CCNH, CCR7, CD164, CD2, CD247, CD27, CD3D, CD3E, CD44, CD47, CD48, CD53, CD63, CD69, CD7, CD74, CD96, CD99, CDC42, CDC42SE1, CDKN1B, CFL1, CHST12, CHURC1, CIRBP, CKLF, CKS2, CLEC2D, CLIC3, CLK1, CMC1, CNOT6L, COPS9, CORO1A, CORO1B, COTL1, COX7A2, COX7C, COXFA4, CREM, CRIP1, CSRNP1, CST7, CSTB, CTSD, CTSW, CXCR4, CYBA, CYRIB, CYTIP, DBI, DDX18, DDX24, DDX6, DEDD2, DENND2D, DHRS7, DNAJA1, DNAJB1, DNAJB6, DRAP1, DSTN, DUSP1, DUSP2, DUSP4, DYNLL1, EFHD2, EIF2S2, EIF3E, EIF3H, EIF4A3, EIF5, EIF5B, ELF1, EML4, EMP3, EVI2A, EVL, EZR, FAM174C, FAM177A1, FCER1G, FCGR3A, FGFBP2, FLNA, FMNL1, FOS, FOSB, FTH1, FXYD5, FYB1, GAPDH, GIMAP1, GIMAP2, GIMAP4, GIMAP7, GNAI2, GNG2, GNG5, GNLY, GPBP1, GPR183, GPR65, GSPT1, GSTP1, GTF2B, GUK1, GZMA, GZMB, GZMH, GZMK, GZMM, H2AZ1, H3-3B, HCST, HERPUD1, HLA-B, HLA-C, HLA-E, HLA-F, HMGB2, HMGN3, HOPX, HSP90AA1, HSP90AB1, HSPA1A, HSPA1B, HSPA8, HSPB1, HSPD1, HSPE1, HSPH1, ICOS, ID2, IER2, IFI6, IFITM1, IFITM2, IFRD1, IL16, IL2RB, IL7R, IRF1, ISG15, ITGB2, ITM2A, JAK1, JPT1, JUN, JUNB, JUND, KLF2, KLF6, KLRB1, KLRD1, KLRF1, KRTCAP2, KTN1, LAMP1, LAT, LCK, LCP1, LDHA, LDHB, LEPROTL1, LGALS1, LIMD2, LITAF, LMNA, LRRFIP1, LSM6, LTB, LY6E, LYAR, MATK, MBP, MCL1, MICOS10, MRPL51, MRPS21, MSN, MT-ATP6, MT-CO1, MT-CO2, MT-CO3, MT-CYB, MT-ND2, MT-ND4, MT-ND5, MYADM, MYL12A, MYLIP, MYO1F, MYO1G, N4BP2L2, NACA, NAP1L1, NASP, NBEAL1, NCOR2, NDUFA1, NDUFB7, NDUFS5, NFKBIA, NKG7, NOP10, NOSIP, NPC2, NR3C1, NR4A2, OCIAD2, OST4, OSTF1, P4HB, PBXIP1, PCSK7, PDCD4, PDE4B, PDIA3, PFN1, PGK1, PHLDA1, PIK3IP1, PIK3R1, PIM1, PIM3, PIP4K2A, PKM, PLAC8, PLIN2, PLK3, PLP2, PMAIP1, PNISR, POLR2L, PPP1CA, PPP1CB, PPP1R15A, PPP1R18, PPP1R2, PPP2R5C, PRDX1, PRF1, PRKCH, PRMT2, PSAP, PSMA5, PSMA7, PSMB9, PSME2, PTGES3, PTMA, PTP4A2, PTPN6, PTPN7, PYHIN1, RAC2, RACK1, RAP1B, RASSF5, RBIS, RBM3, RBM39, RBPJ, RBX1, REL, REX1BD, RGCC, RGS1, RGS10, RGS2, RHOC, RHOH, RIPOR2, RNF125, RNF166, RNF19A, RPL11, RPL17, RPL22, RPL22L1, RPL23, RPL23A, RPL24, RPL26, RPL27, RPL29, RPL31, RPL32, RPL35, RPL35A, RPL36, RPL36A, RPL37, RPL37A, RPL38, RPL39, RPL41, RPL5, RPLP1, RPLP2, RPS10, RPS12, RPS13, RPS15, RPS15A, RPS17, RPS19, RPS2, RPS20, RPS21, RPS23, RPS24, RPS25, RPS26, RPS27, RPS27L, RPS28, RPS29, RPS3A, RPS4X, RPS6, RPS7, RPS8, RSRP1, RTN4, RTRAF, RUNX3, S100A11, S100A4, S100A6, SAMSN1, SARAF, SAT1, SCGB1A1, SCP2, SDCBP, SEC61G, SEC62, SELENOH, SELENOK, SELL, SFPQ, SFTPC, SH2D2A, SH3BGRL3, SHFL, SIGIRR, SIT1, SLC2A3, SLFN5, SMAP2, SMDT1, SNRPD2, SNRPE, SNRPG, SOCS3, SOD1, SON, SPN, SPOCK2, SPON2, SPP1, SQSTM1, SRGN, SRP9, SRSF7, STAT1, STK17A, STMP1, SUN2, SYNE2, SYTL1, SYTL3, TANK, TAP1, TAPBP, TBC1D10C, TCF25, TCF7, TGFB1, TIGIT, TLE5, TMA7, TMEM123, TNFAIP3, TNFAIP8, TNFRSF1B, TPM3, TRAF3IP3, TRAPPC1, TRAT1, TRIR, TSPYL2, TUBA1A, TUBA4A, TUBB, TUBB4B, TXN, TXNIP, TYMP, TYROBP, UBB, UBC, UBE2B, UBE2L6, UBL5, UCP2, UGP2, UQCR10, UQCR11, UQCRH, UQCRQ, VAMP2, VIM, VPS37B, WASF2, XBP1, YPEL5, ZEB2, ZFAND5, ZFP36, ZFP36L2, ZNF331

Column: mmc5.xlsx-Table_S1-3_B_cells_DEG-Gene_name
Genes (740): A1BG, ABRACL, ACADVL, ACAP1, ACTB, ACTG1, ACTR3, ADAM28, ADAR, ADGRE5, AHNAK, AKAP13, AKAP9, AKR1B1, ALG13, ALOX5AP, AMD1, ANAPC11, ANAPC16, ANKRD11, ANKRD12, ANP32B, ANXA5, ANXA6, AP1S2, AP3S1, APP, AREG, ARF4, ARGLU1, ARHGAP15, ARHGDIB, ARID5A, ARID5B, ARL4A, ARL4C, ARL5A, ARL6IP5, ARLN, ARPC1B, ARPC2, ARPC3, ARPC4, ARPC5L, ATP1B3, ATP5F1D, ATP5F1E, ATP5MC2, ATP5ME, ATP5MJ, ATP6V0B, ATP6V0E1, ATP6V1G1, ATRAID, ATRX, B2M, B4GALT1, BAG1, BANK1, BAX, BAZ1A, BBLN, BCAS2, BCAS4, BCL11A, BCL2A1, BCLAF1, BIN1, BIRC3, BLNK, BLOC1S1, BLOC1S2, BRD2, BRD4, BRK1, BSG, BST2, BTF3, BTG1, BTG2, BTK, C11orf58, C12orf57, C12orf75, C19orf53, CACYBP, CALHM6, CALM1, CALR, CANX, CAP1, CAPZA1, CASP4, CCDC50, CCDC69, CCDC85B, CCNL1, CCR7, CD164, CD19, CD22, CD24, CD37, CD40, CD44, CD48, CD52, CD53, CD55, CD59, CD63, CD68, CD69, CD72, CD74, CD79A, CD79B, CD83, CDKN1A, CELF2, CFLAR, CHCHD2, CHI3L2, CHLSN, CHMP4A, CHURC1, CKS2, CLEC2D, CLIC1, CLIC3, CLK1, CLNS1A, CMTM6, CNN2, CNPY2, CNPY3, COMMD6, COPZ1, CORO1A, COX4I1, COX7C, CRELD2, CREM, CRIP1, CSK, CST3, CSTB, CTSB, CTSC, CTSD, CXCR4, CXXC5, CYB561A3, CYB5A, CYBA, CYBC1, CYCS, CYRIB, CYTIP, DBI, DBNL, DCK, DDIT4, DDOST, DDX17, DDX21, DDX24, DDX3X, DERL3, DGUOK, DNAJA1, DNAJB1, DNAJB6, DOCK8, DRAP1, DSTN, DUSP1, DUSP2, DUSP5, EAF2, EEF1A1, EEF1D, EIF1, EIF1AY, EIF2AK2, EIF2S3, EIF3E, EIF3G, EIF3H, EIF3L, EIF4A1, EIF4A2, EIF4A3, EIF5, ELF1, EML4, EMP3, EPC1, EPSTI1, ERGIC3, ERLEC1, ERP29, EVI2B, EVL, EZR, FAM133B, FAU, FCER1G, FCER2, FCGRT, FCMR, FCRLA, FKBP11, FKBP2, FMNL1, FOS, FOSB, FOXP1, FTH1, FTL, FUS, G3BP2, GADD45B, GAPT, GDI2, GLIPR1, GMFG, GNAI2, GPBP1, GPR183, GPSM3, GPX1, GRB2, GRN, GSTP1, GUK1, GYPC, GZMB, H1-2, H2AZ1, H3-3B, H4C3, HCLS1, HCST, HDLBP, HERPUD1, HINT1, HLA-A, HLA-B, HLA-DMA, HLA-DMB, HLA-DOB, HLA-DPB1, HLA-DQA1, HLA-DQA2, HLA-DQB1, HLA-DRA, HLA-DRB1, HLA-DRB5, HLA-E, HMGA1, HMGB2, HMGN1, HMGN2, HMGN3, HNRNPA1, HNRNPA2B1, HNRNPF, HNRNPUL1, HOPX, HSBP1, HSP90AA1, HSP90AB1, HSP90B1, HSPA1A, HSPA1B, HSPA5, HSPA8, HSPB1, HSPD1, HSPE1, HSPH1, HVCN1, IDI1, IDS, IFI16, IFI27, IFI44L, IFI6, IFITM2, IFITM3, IFRD1, IFT25, IGBP1, IKZF1, IKZF3, IL16, ILF3, INPP5D, IQGAP1, IRF1, IRF2BP2, IRF4, IRF7, IRF8, IRF9, ISCU, ISG15, ISG20, ITM2C, JAK1, JCHAIN, JUN, JUNB, JUND, KDELR2, KDM6B, KIF5B, KLF6, KRT18, LAMTOR2, LAMTOR5, LAPTM5, LAT2, LBH, LDHB, LGALS1, LILRA4, LIMD2, LITAF, LMAN1, LMNA, LRPAP1, LRRFIP1, LSM10, LSM2, LSM3, LSM7, LSM8, LTB, LUC7L3, LY6E, LY86, LY9, LYL1, LYN, LYSMD2, MANF, MAP1LC3B, MAP2K3, MAP3K8, MARCKSL1, MBD4, MCL1, MDK, MDM4, MEAF6, MEF2C, MGST3, MICOS10, MIDN, MIF, MLEC, MOB1A, MPHOSPH8, MRPL18, MRPL41, MRPL51, MRPL54, MRPL57, MS4A1, MT-ATP6, MT-CO1, MT-CO2, MT-CO3, MT-CYB, MT-ND1, MT-ND3, MT-ND4, MT2A, MTDH, MTPN, MX1, MYADM, MYCBP2, MYDGF, MYL12A, MZB1, N4BP2L1, N4BP2L2, NAA38, NACA, NAPSA, NCF1, NDUFA3, NDUFA6, NDUFB3, NDUFC1, NDUFC2, NDUFS6, NDUFS8, NEDD8, NENF, NFKBID, NIBAN3, NME1, NOP10, NOP53, NOP56, NPC2, NPM1, NR3C1, NR4A1, NR4A2, NR4A3, NSA2, NT5C3A, NUCB2, ODC1, OFD1, ORAI2, OS9, OST4, OSTC, P4HB, PARK7, PARP1, PCM1, PCSK7, PDCD6, PDIA4, PDIA6, PDLIM1, PFDN5, PGC, PGLS, PHACTR1, PHB1, PHB2, PHPT1, PIM3, PKIG, PLAAT3, PLAC8, PLCG2, PLD4, PLEK, PLP2, PMAIP1, PNISR, PNN, PNRC1, POLR2J3, POLR2L, POU2AF1, POU2F2, PPDPF, PPIB, PPM1K, PPP1CA, PPP1CC, PPP1R14B, PPP1R15A, PPP1R18, PPP1R2, PRDM2, PRDX2, PRDX4, PRDX5, PRDX6, PRKCB, PRPF38B, PRR13, PSAP, PSMB8, PSMB9, PSME1, PSME2, PTGES3, PTP4A2, PTPN1, PTPN6, PTPRC, PTPRE, RAB11FIP1, RAB1A, RABAC1, RAC2, RACK1, RALGPS2, RBCK1, RBIS, RBM3, RBM38, RBM39, RBM8A, RCSD1, REL, RER1, REX1BD, RGCC, RGS1, RGS19, RGS2, RGS21, RHOG, RHOH, RIC3, RILPL2, RIPOR2, RNASE6, RNASET2, RNF149, RNF213, ROCK1, ROMO1, RPL10, RPL10A, RPL11, RPL12, RPL13, RPL13A, RPL14, RPL15, RPL18, RPL18A, RPL19, RPL21, RPL22, RPL23, RPL23A, RPL24, RPL26, RPL27A, RPL28, RPL29, RPL30, RPL31, RPL32, RPL34, RPL35, RPL35A, RPL36, RPL36A, RPL37, RPL39, RPL5, RPL6, RPL7, RPL7A, RPL8, RPL9, RPLP1, RPLP2, RPN2, RPS11, RPS12, RPS13, RPS15, RPS15A, RPS17, RPS18, RPS19, RPS2, RPS20, RPS23, RPS24, RPS25, RPS26, RPS27, RPS27A, RPS27L, RPS3, RPS3A, RPS4Y1, RPS5, RPS6, RPS7, RPS8, RPS9, RPSA, RRBP1, RSRC2, RSRP1, RTRAF, RUBCN, S100A4, S100A6, S100A9, SAMD9L, SAMSN1, SARAF, SAT1, SBDS, SCAF11, SCGB1A1, SDC1, SDCBP, SDF2L1, SEC11C, SEC61B, SEC61G, SEL1L3, SELENOH, SELENOK, SELENOM, SELENOS, SELENOW, SELL, SERBP1, SERPINF1, SF1, SFPQ, SFT2D1, SFTPB, SH3BGRL, SIVA1, SKIL, SKP1, SLBP, SLC2A3, SLIRP, SMAP2, SMARCB1, SMCHD1, SMDT1, SMIM14, SNRPF, SNX2, SNX3, SOCS3, SON, SP100, SP110, SP140, SPAG4, SPCS1, SPCS3, SPIB, SQSTM1, SRGN, SRP14, SRRM1, SRRM2, SRSF2, SRSF5, SRSF7, SSBP1, SSR3, SSR4, STAT1, STK17A, STK17B, STK4, STMN1, STX7, SUB1, SWAP70, SYF2, SYPL1, TACC1, TAGAP, TAGLN2, TALDO1, TANK, TBC1D10C, TCF4, TCL1A, TCP1, THEMIS2, THRAP3, TLE5, TMA7, TMED10, TMED2, TMED4, TMEM123, TMEM14C, TMEM243, TMEM258, TMEM59, TMSB10, TMSB4X, TNFAIP8, TNFRSF13B, TNFRSF13C, TNFRSF14, TNRC6B, TPM4, TPP1, TPT1, TRA2A, TRA2B, TRAF3IP3, TRAF4, TRAM1, TRAPPC1, TRIM22, TRIM38, TRIR, TSC22D3, TSPAN13, TTC3, TUBA1A, TUBA1B, TUBA4A, TUBB4B, TXN, TXNDC17, TYROBP, UBA52, UBB, UBC, UBE2D2, UBE2J1, UBE2L6, UBE2N, UBXN1, UCP2, UGCG, UQCRQ, VAMP8, VASP, VIM, VKORC1, VPREB3, VPS37B, WDR74, WFDC2, XAF1, XBP1, YME1L1, YPEL5, YWHAZ, ZC3HAV1, ZFP36, ZFP36L1, ZFP36L2, ZNF331, ZNHIT1
